Paper: PMC13683977
Gene lists read by software from the paper's tables and supplementary files (Rummagene). Names were converted to human gene symbols, whatever the organism studied; row order is not kept.

Column: ADVS-9999-e78301-s002.docx-6-Antibodies
Genes (18): ATG5, ATP1A1, CALCOCO2, CANX, HK1, HMGCS1, HSPA8, LMF2, M6PR, ME1, NBR1, OPTN, RPN1, STX6, TAX1BP1, TCEAL1, TOLLIP, VCP
